Paper: PMC7917240
Gene lists read by software from the paper's tables and supplementary files (Rummagene). Names were converted to human gene symbols, whatever the organism studied; row order is not kept.

Column: Data_Sheet_1.xlsx-TableS3_Details_of_refs-Genes
Caption: SNP that were predicted to be “pathogenic” by ClinVar, irrespective of minor allele frequency (**Supplementary Table 7**)  Th17 SNP. List of potentially function SNP in genes in the Th17 pathway  Click here for additional data file
Genes (45): ABO, ADGRD2, AKT1, AKT2, APOE, CCN2, COLEC11, CSF1R, CTLA4, FCN2, GAPVD1, GATA3, GOLGA1, HLA-C, HLA-DPA1, HSPA5, IFNG, IFNGR1, IL10, IL13, IL22RA2, IL4, IL5, LMX1B, LOX, MAPKAP1, MASP2, MICA, MMP1, MMP2, MVB12B, NEK6, NR6A1, PBX3, PSMB7, PTEN, RABEPK, RALGPS1, SCAI, SMAD3, SMAD9, STAT6, TGFBR2, TIMP1, TNF

Column: Data_Sheet_1.xlsx-TableS4_Genes_in_QTL-Unnamed_2
Genes (73): ACP6, AIM2, AOC1, APC, ARSI, ATP1A2, CAMK4, CD14, CD74, CRP, CSF1R, CXCL14, FCGR1A, FCGR2A, FCGR2B, FCGR2C, FCGR3A, FCGR3B, FGF1, FTMT, GABRA1, GSTA4, GSTM1, HAVCR1, HAVCR2, HBEGF, HDAC3, IFNGR1, IK, IL12B, IL13, IL17A, IL17B, IL17F, IL22RA2, IL3, IL4, IL5, IL6R, IL9, INKA2, IRGM, ITK, KCNH2, MAP3K7, MZB1, NGF, NOS3, NTRK1, PDGFRB, POU5F1B, PRDM6, PSMD4, PURA, REEP5, RUNX2, S100A1, S100A12, S100A4, S100A8, S100A9, S1PR1, SHH, SKP1, SMAD5, SPARC, TSACC, TSLP, TSPAN2, TXNIP, VCAM1, VEGFA, WDR77

Column: Data_Sheet_1.xlsx-TableS4_Genes_in_QTL-Unnamed_3
Genes (41): AIM2, ARSI, ATP1A2, CAMK4, CD14, CD74, CRP, CSF1R, CXCL14, FCGR1A, FTMT, GSTA4, GSTM1, HBEGF, HDAC3, IFNGR1, IK, IL12B, IL17B, IL17F, IL9, INKA2, ITK, KCNH2, MAP3K7, NGF, NOS3, NTRK1, PRDM6, PURA, RUNX2, S100A4, S100A8, S100A9, SHH, SKP1, SMAD5, TSLP, TSPAN2, TXNIP, VEGFA

Column: Data_Sheet_1.xlsx-Table_S5_VEP_SNP_Annotations-Unnamed_5; Data_Sheet_1.xlsx-Table_S5_VEP_SNP_Annotations-Unnamed_6
Genes (31): ACVRL1, AKT2, ALDH3A2, APOE, CCN2, CDK13, COLEC11, CTLA4, FCN2, HNRNPUL1, HSPA5, IFNG, IFNGR1, IL10, IL13, IL18R1, IL22RA2, IL33R, IL4, LTA, MTOR, NAB2, RNASE3, SMAD3, SMAD9, STAT6, TGFB1, TGFBR1, TGFBR2, TNF, TOMM40

Column: Data_Sheet_1.xlsx-Table_S5_VEP_SNP_Annotations-Unnamed_38
Genes (20): ACVRL1, ALDH3A2, APOE, CDK13, COLEC11, CTLA4, FCN2, HNRNPUL1, IFNG, IFNGR1, IL10, IL13, IL22RA2, IL33R, RNASE3, SMAD3, SMAD9, STAT6, TGFBR1, TGFBR2

Column: Data_Sheet_1.xlsx-Table_S6_Th17_genes-Unnamed_1
Genes (107): AHR, CD247, CD3D, CD3E, CD3G, CD4, CHUK, FOS, FOXP3, GATA3, HIF1A, HLA-DMA, HLA-DMB, HLA-DOA, HLA-DOB, HLA-DPA1, HLA-DPB1, HLA-DQA1, HLA-DQA2, HLA-DQB1, HLA-DRA, HLA-DRB1, HLA-DRB3, HLA-DRB4, HLA-DRB5, HSP90AA1, HSP90AB1, IFNG, IFNGR1, IFNGR2, IKBKB, IKBKG, IL12RB1, IL17A, IL17D, IL17F, IL1B, IL1R1, IL1RAP, IL2, IL21, IL21R, IL22, IL23A, IL23R, IL27RA, IL2RA, IL2RB, IL2RG, IL4, IL4R, IL6, IL6R, IL6ST, IRF4, JAK1, JAK2, JAK3, JUN, LAT, LCK, MAPK1, MAPK10, MAPK11, MAPK12, MAPK13, MAPK14, MAPK3, MAPK8, MAPK9, MTOR, NFATC1, NFATC2, NFATC3, NFKB1, NFKBIA, NFKBIB, NFKBIE, PLCG1, PPP3CA, PPP3CB, PPP3CC, PPP3R1, PPP3R2, PRKCQ, RARA, RELA, RORA, RORC, RUNX1, RXRA, RXRB, RXRG, SMAD2, SMAD3, SMAD4, STAT1, STAT3, STAT5A, STAT5B, STAT6, TBX21, TGFB1, TGFBR1, TGFBR2, TYK2, ZAP70

Column: Data_Sheet_1.xlsx-Table_S7_Th17_SNP-Unnamed_8
Genes (89): AHR, CD247, CD3D, CD3E, CD3G, CD4, CHUK, FOS, FOXP3, GATA3, HLA-DMA, HLA-DMB, HLA-DOA, HLA-DOB, HLA-DPA1, HLA-DPB1, HLA-DQA2, HLA-DQB1, HLA-DRA, HLA-DRB1, HLA-DRB5, HSP90AA1, HSP90AB1, IFNG, IFNGR1, IFNGR2, IKBKB, IKBKG, IL12RB1, IL17F, IL1B, IL1R1, IL1RAP, IL2, IL21, IL21R, IL23R, IL27RA, IL2RA, IL2RB, IL2RG, IL4R, IL6, IL6R, IL6ST, IRF4, JAK1, JAK3, JUN, LAT, LCK, MAPK1, MAPK10, MAPK12, MAPK13, MAPK14, MAPK3, MAPK9, MTOR, NFATC1, NFATC2, NFATC3, NFKB1, NFKBIA, NFKBIE, PLCG1, PPP3CA, PPP3CC, PRKCQ, RARA, RORA, RORC, RUNX1, RXRA, RXRB, RXRG, SMAD3, SMAD4, STAT1, STAT3, STAT5A, STAT5B, STAT6, TBX21, TGFB1, TGFBR1, TGFBR2, TYK2, ZAP70

Column: fimmu-12-613468.nxml--Gene
Caption: that have been found associated with the phenotype are shown in bold (Tables 3, **4**)  SNP which have been found to be associated with schistosomiasis pathology related phenotypes in candidate gene studiesIFNGR1IL4TGFB1IFNGCCN2(CTGF)IL13ST2 (IL1RL1)APOEIL22RA2IL10TNFAMAPKAP1HSPA5TGFBR2ACVRL1(ALK1)TGFbR1 (ALK5)SMAD9SMAD3RNASE3 (ECP)mTORAKT2
Genes (15): AKT2, APOE, HSPA5, IFNG, IFNGR1, IL10, IL13, IL22RA2, IL4, MAPKAP1, SMAD3, SMAD9, TGFB1, TGFBR2, TNF
